Paper: PMC7456052
Gene lists read by software from the paper's tables and supplementary files (Rummagene). Names were converted to human gene symbols, whatever the organism studied; row order is not kept.

Column: 13071_2020_4306_MOESM2_ESM.xlsx-Table_S4-Unnamed_13
Caption: sampling was carried out in 8 humic and 6 clear-water lakes in Estonia in **2**  Additional file 2: Table S1. Sampling location, year, number of samples for RNA-seq NGS, number of samples for parasite screening. Table S2. Samples, location, Illumina reads statistics and the main parasite OTUs as revealed by Kraken and RDP. Table S3. RNA-seq mapping statistics. Table S4. List of 265 differentially expressed genes in perch identified by RNA-seq (Padj < 0.05), sorted by log2 fold change. Table S5. List of gene ontology (GO) terms with significant (FDR ≤ 0.05) enrichment among the differentially expressed genes. Table S6. Absorbance ratios, specific ultraviolet absorbance and specific colour absorbance for studied lakes
Genes (187): RPE65, NLRC3, ENDOU, PHTF2, RHAG, PSMA6, MUC2, ARR3, SLC12A3, TRIP13, PARG, GMPS, NT5E, FAM161A, MYBPC2, GIMAP4, TAPBP, RGR, RACGAP1, MYBL2, CXCL8, ANKRD26, PSMB6, PPP2R2C, RPS3A, FRRS1, CXADR, NECTIN3, FMO2, OLFM4, PREP, CEP135, OPN1LW, GUCA1A, HLA-DRB1, NCAM1, LOXL3, SURF4, IL12RB1, NR2F6, SLC16A2, GRAP2, CD163, HAPLN3, IDUA, NFATC2, CIITA, FBXL7, ERF, RAB37, MPST, PPP1R17, GNB3, RPL11, SULT1A3, ITSN2, PDE6B, SLAMF1, OTOS, CACNA2D4, NME2, CD209, RPS6KA1, CDCA7, CD247, PLAAT1, RIPOR3, BMP8A, KLHL5, SOX9, MAMDC2, SLC4A1, ECM2, FHL2, DCDC2, OPN1SW, ITK, NRXN3, LARP1B, REXO1, COX8A, GZMB, HLA-DQB1, KCNK4, NUGGC, SAT2, ABLIM1, IFI44, ATF7, PSME2, KNL1, NFATC3, CAPN2, MTRF1, ARHGAP19, IL4I1, TRIM21, HBA1, ANK1, ERN1, STRA6, GRK1, HARBI1, BIN1, LIFR, MYRIP, GAB3, SASH3, PDE6H, DLC1, ERAP2, IGSF3, UBA1, MKI67, CXCR3, URGCP, EPYC, NPY, MAD2L1, ERAP1, TDP2, FAM13A, ALAS2, GIMAP7, MAP7, SGO2, CAT, GIMAP8, HBB, JAM2, SPSB3, OPN1MW, GGT5, WBP4, TMEM244, TRAT1, PSAP, ANKRD33B, XAF1, TESK2, CDCA2, BDH1, PSMB7, SKAP1, SOCS1, TMEM170B, INPP5K, IRF1, HOOK2, DERA, PSMB9, PLD4, DESI1, CD3E, STMN1, TBC1D10C, WNK4, PARP14, UBB, ANO2, CCL19, BTLA, BMF, TNNI1, RDH8, IFIT1, MARCHF7, MDN1, AIFM1, CD6, RBP4, ZAP70, GFI1B, DUSP29, RDH5, FBP1, PPFIBP1, TAP2, VAV1, CYBRD1, CNFN, APOA1, AXIN2, TAPBPL, TULP1, CD22, DUSP14
